Paper: PMC3995935
Gene lists read by software from the paper's tables and supplementary files (Rummagene). Names were converted to human gene symbols, whatever the organism studied; row order is not kept.

Column: pone.0095501.s004.docx-0-Isolate_and_or_passage_number
Caption: did not map to the HCMV consensus sequence. These contigs were analyzed using BLAST (**Table S4**)  De novo assembly of 454 GS FLX and IGA reads not mapping to the HCMV consensus sequence.(DOCX)  Click here for additional data file
Genes (5): EXOSC10, EXOSC2, EXOSC6, EXOSC8, EXOSC9
